Paper: PMC10185564 (part 5 of 6)
Source: Rummagene, which extracts columns of genes from supplementary tables. Genes are given as human symbols even where the study used another organism, and not in the table's order.

Column: 41467_2023_38140_MOESM6_ESM.xlsx-S43_placenta_fetalbrain-Unnamed_24
Caption: 166 fetal brains (67 females) for the gene-level and the transcript-level data. Supplementary Data **29**  Supplementary Dataset 29-43
Genes (67): MRPS18B, PUF60, AKT3, DDX3X, PRKAG3, INSR, TPR, HOXA9, USP22, TUT4, PTPRM, MMP3, TRUB1, VAPB, RBM20, MAPT, H1-6, MMP11, CRK, DCX, HNF4A, DVL3, GNRH1, MED13, SMYD1, GNPTAB, RIPK4, CLPX, FXR2, E2F3, TMOD1, MAP4K4, RNF5, MYCL, SIGLEC8, LIN28A, ZNF536, CALCOCO2, SIRT6, PLPP3, TP53, ZBTB46, MTG1, PGR, CYP24A1, SOX12, FAS, CST5, GADD45GIP1, NPAS2, LIMS2, CD24, LONP1, LIPE, CLPP, IL15, MYBL2, SRRT, ELAVL3, OFD1, KHSRP, GIMAP1-GIMAP5, SLC6A12, SAG, BUB1B, CDK1, XPO5

Column: 41467_2023_38140_MOESM10_ESM.xlsx-2_GRCP_GLCP-Gene
Caption: Supplementary Dataset 58
Genes (259): TOB2, CTNND1, MAD1L1, MFAP4, IQGAP1, INO80E, RFTN2, CYB561D2, TNFAIP2, GLYCTK, L3MBTL2, PRPF8, SRA1, ATP2A2, GPR135, PALS2, ACY1, EPM2AIP1, PHF5A, CEBPZ, DIABLO, TRMT61A, TEF, C10orf95, LARP1, REV3L, PHETA2, LTAP1, SLC35A4, CNNM2, TBL1XR1, LARP4, CKAP5, CCDC159, GAB1, RPS17, WBP2NL, TKT, ELAC2, PPP4C, MED19, WDR6, ZDHHC12, NRGN, IQCE, RPEL1, ARFGAP2, EIF4EBP3, SLC43A2, NEK4, PTK7, STAB1, THAP3, RNF38, OGFOD2, LY6D, PARP8, SUGP1, MC1R, MAPK3, ZMYM4, SFMBT1, VPS45, MARK3, MRPS30, CENPM, SRPK2, RPL29, NCK1, TBC1D5, ANAPC7, SREBF2, SGSM2, RAB13, MGRN1, DGKZ, HIRIP3, PCCB, BAZ2A, YPEL3, HEATR5B, ZFYVE21, NUDT1, ARHGAP1, TSR1, NT5C2, NDUFA6, RILP, NDUFA13, ALAS1, INTS1, MFAP3, MANBA, PPP1R13B, SERPINF1, TCF25, COA8, PPIL2, SEMA3B, EIF3B, PPP2R3A, CORO1A, NDUFS3, DPH1, MAPKAPK3, NT5DC2, RFT1, USP38, ATP13A1, PGM3, CENPL, POLR1C, DNAJA3, RSRC2, WDR55, PTP4A1, DCTPP1, MVP, RPL3, TMBIM6, TUBB3, ATP5MK, CHMP1A, LARGE2, NISCH, ESAM, IK, DGCR8, AGFG2, ATF5, CDC20, XPNPEP3, ZNF408, TMEM205, PLA2G15, FANCA, CIB2, PTPRF, TWF2, RFXANK, CIAO2B, GPATCH11, ADAMTSL4, EIF2B1, EIF5, EPN2, WDR82, KDM4A, ECSIT, ELOVL1, UQCC5, HYI, PSMA4, TMEM184A, SEMA3F, C1orf216, ACO2, SLC25A3, KIAA0319L, CTNNA1, EFL1, UFSP1, MSL2, BAP1, TMTC1, TMEM219, CCDC62, SLC16A4, PMM1, RPL13, PBRM1, GLTP, MAU2, CTDSPL, SRF, MPHOSPH9, DESI1, VPS9D1, SLC39A13, GALNT10, SPPL3, ANKRD11, TNRC6B, ANKHD1, CREB3L4, CDC27, GNL3, GID4, ATP5F1B, SPIRE2, HARS2, GATAD2A, IFRD2, CRK, HSPE1, SNU13, KLC1, H3C14, RC3H1, MRM2, SPG7, CSDE1, LUC7L2, NDUFA2, RNF111, MSI2, XRCC6, LHFPL6, ENSA, ACP2, SNRNP35, NAGA, NR1H3, MSANTD2, RAD54L2, MATR3, BAG5, VPS29, FXR1, PGAP1, SFXN2, TPM3, PRKD3, ARL6IP4, SPI1, DDX28, PRDM4, VSIG2, SNX8, ARPC3, CISD2, STAG1, BBX, ATG13, CNOT1, TMCO6, POLR3H, RILPL2, PLCL2, RABGAP1L, CDK10, SLC27A3, MNT, CRTC2, PHF7, SLTM, ANKRD44, BICRAL, TARS2, HARBI1, COQ10B, CD47, TNNC1, NAA80, CCDC134, TAC3, TFAP2E, JRK, JTB

Column: 41467_2023_38140_MOESM8_ESM.xlsx-2_GRCP_GLCP-Gene
Caption: Supplementary Dataset 56
Genes (277): OR8D1, POLR3H, CD47, NR1H3, CNNM2, PLCL2, EPN2, RPL29, TEF, MARK3, ECSIT, RAD54L2, YPEL3, TYW5, THAP3, HARS2, SGSM2, WDR6, SRPK2, ARPC3, WBP2NL, TPM3, IFRD2, VSIG2, TMBIM6, PARP8, NUDT1, ATP2A2, ENSA, H3C14, CYB561D2, ANKHD1, DGCR8, PSMA4, PGM3, XPNPEP3, CRK, CIB2, ACY1, MFAP4, TMEM184A, ELAC2, ATF5, GLYCTK, TMTC1, KLC1, CRTC2, REV3L, MFAP3, WDR82, TAC3, PRKD3, NDUFA6, PPIL2, SEMA3B, MC1R, ATP5MK, GLTP, RPEL1, STAG1, ANAPC7, NAGA, C1orf216, PPP2R5D, GRAMD1B, RILP, CTNNA1, CORO1A, RILPL2, IQGAP1, GATAD2A, USP38, GNL3, PMM1, TBC1D5, MRPS30, PPP1R13B, TBL1XR1, SUGP2, CKAP5, LTAP1, SMYD4, PLA2G15, SLC39A13, CEBPZ, SPIRE2, UFSP1, CTDSPL, OGFOD2, CISD2, GNB2, SEMA3F, RABGAP1L, LARP1, TMEM219, PBRM1, CNOT1, MRM2, NCK1, MAD1L1, BAP1, CDC20, PRPF8, PTPRF, SLC35A4, WDR55, MGRN1, COA8, ACO2, MAPKAPK3, ACP2, MVP, DGKZ, ALAS1, PHETA2, ZFYVE21, RNF38, TUBB3, SLC16A4, HARBI1, CREB3L4, VPS9D1, TNFAIP2, CSDE1, CD14, RPL13, TNRC6B, HIRIP3, SNU13, RPS17, DIABLO, GPR135, MRPS18A, RC3H1, KIAA0319L, LY6D, NT5C2, TNNC1, TRMT61A, EIF3B, ATG13, SLC43A2, CCDC159, CDK10, SLC27A3, MAPK3, RFXANK, EMB, TOB2, FANCA, IK, S100A16, DNAJA3, SF3B1, LARGE2, SPPL3, ZDHHC12, SNX8, CENPM, EIF2B1, ATF4, ARL6IP4, JRK, SREBF2, BAZ2A, UQCC5, BBX, MSANTD2, MAU2, POLR1C, ANKRD44, INTS1, SPI1, ARMC6, GID4, MATR3, VPS45, RRP36, TARS2, LARP4, NISCH, AGFG2, SLTM, DCTPP1, BAG5, PGAP1, MED19, STAB1, DPH1, ADAMTSL4, ELOVL1, SMARCA4, HYI, ESAM, GAB1, CIAO2B, CENPL, SFXN2, SPG7, CCDC62, COQ10B, NAA80, GPATCH11, TSR1, TKT, PPP2R3A, RFT1, SNRNP35, PCCB, SRF, DDX28, ATP13A1, JTB, IQCE, ZMYM4, PALS2, NRGN, NT5DC2, LUC7L2, TFAP2E, MSI2, CDC27, L3MBTL2, GALNT10, EPM2AIP1, PRMT1, NDUFS3, SRA1, ZNF408, HEATR5B, TCF25, MANBA, NEK4, ATP5F1B, RFTN2, PTK7, VPS29, RPL3, CTNND1, WBP1L, PPP4C, PHF5A, MPHOSPH9, INO80E, LHFPL6, FXR1, SLC25A3, CUL7, EIF5, TRIM8, EIF4EBP3, MSL2, TWF2, ARHGAP1, PHF7, ANKRD11, CCDC134, EFL1, RNF111, XRCC6, HSPE1, CHMP1A, MTRFR, RAB13, NDUFA2, RSRC2, ARFGAP2, SFMBT1, TMEM205, NDUFA13, KDM4A, TMCO6, SERPINF1, SUGP1, MNT, DESI1, PTP4A1

Column: 41467_2023_38140_MOESM7_ESM.xlsx-S45_ADHD-Unnamed_1; 41467_2023_38140_MOESM7_ESM.xlsx-S45_ADHD-B_unique_genes
Caption: with each of these conditions, with the exception of insomnia (Table 1, Supplementary Data **44**)  Supplementary Dataset 44-55
Genes (8): PTPRF, DPH2, KDM4A, IPO13, MED8, ATP6V0B, C1orf210, MAD1L1

Column: 41467_2023_38140_MOESM7_ESM.xlsx-S45_ADHD-Unnamed_2; 41467_2023_38140_MOESM7_ESM.xlsx-S45_ADHD-Unnamed_19
Caption: with each of these conditions, with the exception of insomnia (Table 1, Supplementary Data **44**)  Supplementary Dataset 44-55
Genes (9): ID1, KDM4A, DPH2, C1orf210, MED8, PTPRF, IPO13, ATP6V0B, MAD1L1

Column: 41467_2023_38140_MOESM7_ESM.xlsx-S46_Depression-Unnamed_1; 41467_2023_38140_MOESM7_ESM.xlsx-S46_Depression-B_unique_genes
Caption: with each of these conditions, with the exception of insomnia (Table 1, Supplementary Data **44**)  Supplementary Dataset 44-55
Genes (31): BAG5, TCF4, TRMT61A, ZNF445, RNF123, NPIPB4, DALRD3, TNFAIP2, EIF5, KRT80, ZFYVE21, SUGT1, MAD1L1, DOCK9, COA8, PSEN2, RHOBTB1, XRCC3, C3orf62, P4HTM, PDXDC1, MARK3, IP6K2, KLC1, CLP1, LSM8, LRFN5, USP4, ARPC3, ZNF197, ZC3H12A

Column: 41467_2023_38140_MOESM7_ESM.xlsx-S46_Depression-Unnamed_2; 41467_2023_38140_MOESM7_ESM.xlsx-S46_Depression-Unnamed_19
Caption: with each of these conditions, with the exception of insomnia (Table 1, Supplementary Data **44**)  Supplementary Dataset 44-55
Genes (32): ZNF197, PSEN2, TNFAIP2, MARK3, ZNF445, DOCK9, P4HTM, DALRD3, C3orf62, BAG5, EIF5, IP6K2, ZC3H12A, ID1, MAD1L1, LSM8, XRCC3, PDXDC1, ARPC3, USP4, TRMT61A, LRFN5, RNF123, KRT80, KLC1, COA8, TCF4, NPIPB4, SUGT1, ZFYVE21, CLP1, RHOBTB1

Column: 41467_2023_38140_MOESM7_ESM.xlsx-S47_Bipolar-Unnamed_1; 41467_2023_38140_MOESM7_ESM.xlsx-S47_Bipolar-B_unique_genes
Caption: with each of these conditions, with the exception of insomnia (Table 1, Supplementary Data **44**)  Supplementary Dataset 44-55
Genes (62): RBM4, KANSL3, C4orf33, KLC2, EPM2AIP1, FADS2, CDK10, GRK2, PPFIA1, STAU1, ZNF592, SLC9D1, BAP1, SPG7, TMEM127, EEF1D, CD47, WDR82, PLAAT3, GOLGA4, BRD8, CNNM4, NEK4, ADD3, NISCH, NDFIP2, SF3B2, GFUS, PLEC, UBE2E3, EXOSC4, PRKD3, TMEM258, ALPK3, STAB1, NT5DC2, MAK16, PRKCE, CUL3, TONSL, TNNC1, GLYCTK, ASPG, JMJD1C, ADSL, PARP10, ANKRD11, UQCC5, FARSA, CYC1, RBM4B, PHF7, LMAN2L, CYB561A3, XPNPEP3, BLTP1, FERMT3, MXI1, GPATCH8, BBX, VPS33B, FES

Column: 41467_2023_38140_MOESM7_ESM.xlsx-S47_Bipolar-Unnamed_2; 41467_2023_38140_MOESM7_ESM.xlsx-S47_Bipolar-Unnamed_19
Caption: with each of these conditions, with the exception of insomnia (Table 1, Supplementary Data **44**)  Supplementary Dataset 44-55
Genes (63): CNNM4, MAK16, PLEC, RBM4B, RBM4, MXI1, NDFIP2, SPG7, PRKCE, C4orf33, GOLGA4, TNNC1, UQCC5, EXOSC4, SF3B2, GPATCH8, BBX, NT5DC2, SLC9D1, JMJD1C, NEK4, UBE2E3, PLAAT3, TMEM127, CD47, CUL3, ANKRD11, GFUS, PRKD3, WDR82, ASPG, CDK10, BRD8, ZNF592, FES, PARP10, ADD3, EEF1D, ID1, VPS33B, LMAN2L, TMEM258, XPNPEP3, KANSL3, ALPK3, BAP1, KLC2, CYC1, STAU1, CYB561A3, NISCH, ADSL, GLYCTK, BLTP1, STAB1, EPM2AIP1, FADS2, FARSA, TONSL, PPFIA1, FERMT3, PHF7, GRK2

Column: 41467_2023_38140_MOESM7_ESM.xlsx-S48_Birthweight-Unnamed_1; 41467_2023_38140_MOESM7_ESM.xlsx-S48_Birthweight-B_unique_genes
Caption: with each of these conditions, with the exception of insomnia (Table 1, Supplementary Data **44**)  Supplementary Dataset 44-55
Genes (156): EIF4A1, TMEM184B, TRAF2, AOPEP, LAMTOR2, KLHL24, CHMP7, KIF11, UBE2Q1, SLC38A1, CRYAB, FAHD1, GAL3ST4, NDUFA7, YY1AP1, TSSC4, RPL6, MSI2, TP53I3, BCL7B, NT5C2, TBC1D22B, ENKD1, ARID3B, MTA3, LRRC4, DEF6, ACADVL, VWA2, MTFR1L, BAX, WNT3A, SLC2A1, CFL1, RPS9, TSACC, TMEM87B, PKD1, RCCD1, ATP5MK, TSC2, CPD, EIF4G2, GRIP1, MINAR1, PLCE1, E4F1, MAPKAPK5, RPL10A, LMBRD2, METTL21A, WBP1L, FXR2, EDC4, SBF2, SLC25A26, LIMS1, CTR9, ZBTB4, PIGU, TSPAN14, MAPK14, ELP5, NDUFB10, VPS50, MYC, SLC30A2, EBNA1BP2, ANKMY2, CTSW, NELFCD, LCAT, RCN2, HTRA1, EFNA4, SRR, ADCY5, RANBP2, NPIPA1, TBX20, NAB1, PSG7, PHETA1, ZNF292, SETD2, DCAF16, KAT5, COMMD7, ARHGEF2, TPPP3, PHF19, CEACAM8, GCC2, ACAD10, MAN2A2, CTDNEP1, NPC1, FURIN, AFAP1L2, PTEN, WSB1, KLLN, RPS10, SOX15, TM4SF1, ATP6V1E2, ACSS2, FBLN7, NCOA7, DAP3, PTCH1, NUTF2, CLDN7, ORC3, TGFBRAP1, SLC6A2, TACC2, YIF1A, IQGAP1, STAT1, C3, ATP6V0C, ITPR2, DYNLT1, CDCA5, AP4M1, MPDU1, ASH1L, IGF1R, ANXA2, PSMD5, SMIM8, GID4, ADGRG6, SCAMP3, SND1, MED28, ZBTB38, VPS33B, PLEKHA1, AKAP9, CENPF, ADAM17, DAB2, DVL2, SIPA1, TXNDC15, PSG1, SELENON, PSG2, CCNL1, GBA1, DMTN, FES, NEURL4, TRIM8

Column: 41467_2023_38140_MOESM7_ESM.xlsx-S48_Birthweight-Unnamed_2; 41467_2023_38140_MOESM7_ESM.xlsx-S48_Birthweight-Unnamed_19
Caption: with each of these conditions, with the exception of insomnia (Table 1, Supplementary Data **44**)  Supplementary Dataset 44-55
Genes (160): BAX, TXNDC15, TMEM87B, ELP5, DAP3, LCAT, TPPP3, PTCH1, DYNLT1, FES, ATP5MK, CENPF, GCC2, FURIN, TSACC, KIF11, NAB1, CLDN7, RPS10, MINAR1, FBLN7, MSI2, CTDNEP1, LIMS1, PSG1, WBP1L, GID4, AFAP1L2, FXR2, ACADVL, AKAP9, KLLN, YY1AP1, DMTN, MYC, PHF19, TRIM8, EBNA1BP2, SELENON, MPDU1, SLC30A2, E4F1, TSC2, SIPA1, ADAM17, ADCY5, PLEKHA1, CFL1, PIGU, KAT5, ATP6V1E2, MED28, EFNA4, TMEM184B, PKD1, ZNF292, VPS50, NEURL4, NPIPA1, ADGRG6, NUTF2, MAN2A2, RCN2, TBC1D22B, SLC25A26, PHETA1, DAB2, COMMD7, ACAD10, MAPKAPK5, GRIP1, EIF4A1, TSSC4, ARID3B, SLC2A1, PTEN, GAL3ST4, PSG7, ARHGEF2, ZBTB38, ANKMY2, LRP3, NPC1, SCAMP3, CPD, NELFCD, ITPR2, BCL7B, SETD2, CRYAB, HTRA1, TP53I3, TBX20, RPL10A, MTA3, FCGR2C, DVL2, SLC38A1, ZBTB4, ASH1L, NDUFB10, RPS9, RCCD1, SND1, CHMP7, TACC2, ANXA2, IGF1R, LMBRD2, ORC3, FAHD1, METTL21A, KLHL24, AOPEP, PSMD5, SOX15, WSB1, AP4M1, NDUFA7, VPS33B, CTSW, MAPK14, ID1, VWA2, TRAF2, TM4SF1, CEACAM8, SRR, SLC6A2, RPL6, SBF2, GBA1, LAMTOR2, CCNL1, C3, DEF6, LRRC4, YIF1A, CDCA5, IQGAP1, TMEM247, DCAF16, NCOA7, PSG2, RANBP2, EIF4G2, WNT3A, PLCE1, STAT1, CTR9, MTFR1L, UBE2Q1, TSPAN14, SMIM8, TGFBRAP1, ACSS2, ENKD1, NT5C2, ATP6V0C, EDC4

Column: 41467_2023_38140_MOESM7_ESM.xlsx-S49_Height-Unnamed_1; 41467_2023_38140_MOESM7_ESM.xlsx-S49_Height-B_unique_genes
Caption: with each of these conditions, with the exception of insomnia (Table 1, Supplementary Data **44**)  Supplementary Dataset 44-55
Genes (129): FEZ2, SLC24A3, WWC1, ARHGAP26, BCLAF1, HPS1, EIF3E, ABITRAM, HIVEP1, PHF20L1, CTNNAL1, NADK2, TPD52L1, TWIST1, EXOC2, CD74, FNIP1, LPP, GLCCI1, EID1, KLLN, ZC3H18, SFT2D1, STK11, DOCK9, MILR1, POC1B, METTL15, PAMR1, SHC4, CCDC91, SLC13A3, CAPZA2, PPM1A, TRAF3IP2, PTDSS1, SLC26A7, SGMS1, CRAT, OSTM1, HIBADH, DLG5, MIDN, ZNF706, CYBA, MEF2C, ZBTB20, TRMT11, MTAP, RAPGEF6, PSMA1, RPS14, PDK4, SYNE1, PELI1, IBTK, LRMDA, SEC63, SBNO2, CKAP4, ZMIZ1, NREP, VTA1, ARL14EP, LRCH1, LEMD3, ANKFN1, FBN1, TMEM268, CIRBP, FOXO3, DHRS7, PCYOX1L, GRAMD2A, COMMD3, C9orf72, RARS1, ZNF462, SLC22A5, ATP5F1D, SNX3, GPX4, AHI1, EPB41L2, BCL6, ZNF2, R3HDM4, RNASEH2B, CNIH4, BMI1, COLEC10, ADGRG6, ELL2, LMBRD2, NDUFA9, SDCBP, KIZ, ATXN7, JAG1, NR3C1, ATAD1, LBH, UGP2, MVD, NAA20, INTS9, TSC22D1, RHOBTB3, TENT5A, PTEN, CDK5RAP2, TAX1BP1, ACOXL, SSR3, SPON1, GRPEL2, FZD1, POLR2E, SKP2, SHPRH, EXOC6B, POLR3B, DSE, EPAS1, DMTF1, USP47, TMTC4, QKI, NCOA7

Column: 41467_2023_38140_MOESM7_ESM.xlsx-S49_Height-Unnamed_2; 41467_2023_38140_MOESM7_ESM.xlsx-S49_Height-Unnamed_19
Caption: with each of these conditions, with the exception of insomnia (Table 1, Supplementary Data **44**)  Supplementary Dataset 44-55
Genes (131): LRCH1, TPD52L1, KIZ, CCDC91, EPAS1, BMI1, SLC24A3, DOCK9, SHPRH, SLC13A3, TRAF3IP2, STK11, ZBTB20, HPS1, ZC3H18, CD74, SNX3, USP47, EXOC2, GLCCI1, NAA20, DLG5, ATAD1, JAG1, ZNF462, LMBRD2, SBNO2, CIRBP, OSTM1, EXOC6B, TMEM268, NR3C1, WWC1, TMTC4, RPS14, FEZ2, EPB41L2, GRAMD2A, SYNE1, PSMA1, R3HDM4, EIF3E, NDUFA9, MVD, MIDN, CAPZA2, SGMS1, EID1, NREP, GRPEL2, ADGRG6, CNIH4, SSR3, COMMD3, ID1, RAPGEF6, DHRS7, RNASEH2B, RBM8A, HIVEP1, BCLAF1, DSE, INTS9, PTDSS1, MILR1, TAX1BP1, RHOBTB3, NADK2, IBTK, AHI1, PHF20L1, SLC26A7, TRMT11, TWIST1, ABITRAM, PELI1, ARHGAP26, FOXO3, PAMR1, UGP2, METTL15, DMTF1, CKAP4, GPX4, ZNF2, HIBADH, FBN1, CTNNAL1, RARS1, VTA1, SKP2, LEMD3, ZMIZ1, SFT2D1, ATP5F1D, SEC63, ZNF706, ANKFN1, MTAP, CDK5RAP2, PTEN, PPM1A, C9orf72, QKI, PCYOX1L, ARL14EP, SHC4, ATXN7, TSC22D1, FZD1, LRMDA, BCL6, POLR2E, CRAT, POC1B, KLLN, CYBA, LPP, PDK4, POLR3B, ACOXL, LBH, SPON1, ELL2, SLC22A5, MEF2C, TENT5A, SDCBP, COLEC10, FNIP1, NCOA7

Column: 41467_2023_38140_MOESM7_ESM.xlsx-S50_BMI-Unnamed_1; 41467_2023_38140_MOESM7_ESM.xlsx-S50_BMI-B_unique_genes
Caption: with each of these conditions, with the exception of insomnia (Table 1, Supplementary Data **44**)  Supplementary Dataset 44-55
Genes (35): HPS1, ITPRID2, ASCC3, PARD3, AFF3, BLID, TGFBR1, RHOBTB3, BMI1, TREM2, ZSWIM6, TEAD1, BDNF, SPOUT1, VAV3, GCC1, ARL14EP, FAM114A2, APOBEC2, NSFL1C, PSMA1, ZNF395, PARP6, TPST2, TPD52L1, GRAMD2A, PWWP3A, ASXL3, RARS1, PKM, POC1B, TCF7L2, TMEM100, METTL15, DOCK9

Column: 41467_2023_38140_MOESM7_ESM.xlsx-S50_BMI-Unnamed_2; 41467_2023_38140_MOESM7_ESM.xlsx-S50_BMI-Unnamed_19
Caption: with each of these conditions, with the exception of insomnia (Table 1, Supplementary Data **44**)  Supplementary Dataset 44-55
Genes (35): HPS1, TEAD1, DOCK9, BDNF, ARL14EP, NSFL1C, GRAMD2A, FAM114A2, VAV3, ASCC3, ZSWIM6, PARP6, RARS1, AFF3, PSMA1, SPOUT1, TMEM100, ITPRID2, POC1B, ASXL3, APOBEC2, TCF7L2, PKM, TPD52L1, PARD3, GCC1, METTL15, ID1, TREM2, BLID, TPST2, BMI1, TGFBR1, RHOBTB3, ZNF395

Column: 41467_2023_38140_MOESM7_ESM.xlsx-S51_T2Diabetes-Unnamed_1; 41467_2023_38140_MOESM7_ESM.xlsx-S51_T2Diabetes-B_unique_genes
Caption: with each of these conditions, with the exception of insomnia (Table 1, Supplementary Data **44**)  Supplementary Dataset 44-55
Genes (93): WFS1, MANBA, AHCY, TCF7L2, MRPL33, SETD2, CISD2, NDUFAF6, TBC1D22A, SAMM50, HMGCR, SEC14L2, OPA3, UPF1, TRIM37, TJAP1, PABPC4, CYB5D2, MRPS18A, BCAR1, SEC31A, FOLR2, HNRNPDL, EIF2B4, RAMP2, GID4, EPS15, LRPPRC, NPC1, RPL32, ICAM2, FAF1, ARPIN-AP3S2, NCOA7, IDE, GRB14, SMARCD2, STAT3, PRPF3, HHEX, NUCB2, NBPF8, POFUT4, NAGLU, HMG20A, SEMA3B, SLC4A1AP, ADCY5, IP6K1, NRBP1, NPIPB12, TAF5L, WWP2, LIN54, COPS4, RCN2, AP3S2, UBE2Z, IRAK3, CHD9, CERT1, TSPAN3, P2RX4, POLH, SLC39A13, MTRF1L, MLX, CAD, ATP2A3, MAU2, ATXN7, PACSIN3, POLR1G, CEP70, ABCB10, PSMC2, SUPT7L, ACOXL, ZFP36L2, UBE2D3, RNF11, AKTIP, MADD, EMID1, CCSAP, DDX42, KIF11, SYMPK, OCIAD1, ETV5, SYVN1, PLEKHA1, LSM8

Column: 41467_2023_38140_MOESM7_ESM.xlsx-S51_T2Diabetes-Unnamed_2; 41467_2023_38140_MOESM7_ESM.xlsx-S51_T2Diabetes-Unnamed_19
Caption: with each of these conditions, with the exception of insomnia (Table 1, Supplementary Data **44**)  Supplementary Dataset 44-55
Genes (93): SYMPK, SEC31A, SLC39A13, PLEKHA1, SUPT7L, LRPPRC, SEC14L2, ICAM2, NRBP1, EPS15, TCF7L2, IDE, RCN2, ATXN7, LSM8, POFUT4, CEP70, AP3S2, TAF5L, UBE2Z, NUCB2, CISD2, MADD, TBC1D22A, HHEX, EMID1, MTRF1L, UPF1, POLR1G, CCSAP, ZFP36L2, SLC4A1AP, TRIM37, MRPS18A, MAU2, SETD2, ID1, PACSIN3, EIF2B4, SYVN1, RNF11, COPS4, MANBA, OCIAD1, SAMM50, HMGCR, SMARCD2, FOLR2, PRPF3, CERT1, POLH, SEMA3B, NCOA7, ATP2A3, IP6K1, RAMP2, ARPIN-AP3S2, LIN54, RPL32, CYB5D2, PSMC2, BCAR1, NBPF8, ADCY5, FAF1, HMG20A, CAD, CHD9, KIF11, PABPC4, NPC1, TJAP1, WFS1, HNRNPDL, MLX, MRPL33, NAGLU, AHCY, ABCB10, TSPAN3, AKTIP, NDUFAF6, GRB14, UBE2D3, GID4, ACOXL, OPA3, ETV5, IRAK3, WWP2, P2RX4, DDX42, STAT3

Column: 41467_2023_38140_MOESM7_ESM.xlsx-S52_Insomnia-ensemblID
Caption: with each of these conditions, with the exception of insomnia (Table 1, Supplementary Data **44**)  Supplementary Dataset 44-55
Genes (59): PDPK1, SLF2, HDAC2, SPOP, ISM2, ZNF205, BICDL2, DHX30, MTCH2, MED19, MAPKBP1, USP48, ABHD5, ZNF200, ACP2, NMT1, TYW3, SLC16A3, ADCK1, ASAH1, OAZ1, ARHGAP1, FNBP4, SEC63, IFNGR1, ATAD3B, MIB2, SRSF11, SNF8, PRPF31, ACAP3, ALPK3, SRF, ATAD3C, TMA7, UBE2J2, SSU72, IP6K2, TMEM41B, RWDD2B, CLN5, DPP9, GATM, QRICH1, GMPPB, LPGAT1, CDK11A, CLDN1, GTPBP1, ATAD3A, MIOS, SLC35E2B, RNF34, PAN2, RBM5, GOLGA4, SREBF1, NADK, CHMP7

Column: 41467_2023_38140_MOESM7_ESM.xlsx-S52_Insomnia-ID
Caption: with each of these conditions, with the exception of insomnia (Table 1, Supplementary Data **44**)  Supplementary Dataset 44-55
Genes (60): ARHGAP1, GOLGA4, MTCH2, CLDN1, GATM, ACAP3, PDPK1, TYW3, MAPKBP1, DHX30, ATAD3C, GTPBP1, TMA7, SREBF1, MIOS, PAN2, NMT1, SLC16A3, ATAD3A, CLN5, FNBP4, ADCK1, SPOP, PMS2, SLF2, TMEM41B, IP6K2, IFNGR1, HDAC2, SNF8, ALPK3, CHMP7, ATAD3B, RNF34, SSU72, USP48, BICDL2, RBM5, ZNF205, SRF, SEC63, PRPF31, ZNF200, ASAH1, LPGAT1, QRICH1, ISM2, RWDD2B, GMPPB, MED19, ACP2, SLC35E2B, ABHD5, DPP9, NADK, CDK11A, OAZ1, SRSF11, MIB2, UBE2J2

Column: 41467_2023_38140_MOESM7_ESM.xlsx-S53_IQ-Unnamed_1; 41467_2023_38140_MOESM7_ESM.xlsx-S53_IQ-B_unique_genes
Caption: with each of these conditions, with the exception of insomnia (Table 1, Supplementary Data **44**)  Supplementary Dataset 44-55
Genes (10): SNU13, LIMK2, TINAGL1, DIAPH3, PRR14L, WBP2NL, EXOC4, EIF3C, TUG1, COPZ2

Column: 41467_2023_38140_MOESM7_ESM.xlsx-S53_IQ-Unnamed_2; 41467_2023_38140_MOESM7_ESM.xlsx-S53_IQ-Unnamed_19
Caption: with each of these conditions, with the exception of insomnia (Table 1, Supplementary Data **44**)  Supplementary Dataset 44-55
Genes (11): TUG1, EIF3C, ID1, LIMK2, WBP2NL, SNU13, DIAPH3, TINAGL1, COPZ2, PRR14L, EXOC4

Column: 41467_2023_38140_MOESM7_ESM.xlsx-S54_Plac_SczSpecificity-ensembl_gene_name
Caption: with each of these conditions, with the exception of insomnia (Table 1, Supplementary Data **44**)  Supplementary Dataset 44-55
Genes (383): CCDC159, NDUFA2, TFAP2E, ALAS1, PHF5A, DHRS7, RNF38, DIABLO, BAP1, LIPT2, TNFAIP2, SMARCA4, NAPRT, NR1H3, COQ10B, SUGP1, RFT1, SRPK2, LARGE2, CRK, VPS33B, GID4, IPO13, UFM1, SNX8, CDK10, ZNF664, ECSIT, TMBIM6, TBL1XR1, TAOK1, RPL12, EIF5, SPATS2L, POLD3, MAPKAPK3, ATP6V0B, MNT, ETF1, AKT1S1, XPNPEP3, CYB561D2, CENPM, MAU2, JTB, ARHGAP1, TAC3, MFAP3, BAZ2A, NIF3L1, PRMT1, MSL2, PLA2G15, FXR1, POLR1C, NSF, POLDIP3, ANKHD1, KIAA0319L, H3C14, RCBTB1, ELAC2, RAD54L2, REEP2, RILPL2, DNAJA3, VSIG2, CEBPZ, SERPINF1, RPL29, PSMG1, UBE2D2, EFL1, MANBA, UFSP1, TNNC1, MATR3, CCNYL1, TPM3, L3MBTL2, CD14, BTG1, NDUFA6, ACO2, EEF1D, THAP3, PIP4K2C, GATAD2A, CORO1A, SPCS3, RPL3, LHFPL6, LRRC37A, OSCP1, IQGAP1, SRA1, NCK1, BAG5, EIF4EBP3, MFAP4, DGCR8, GPATCH11, ATP2B1, C10orf95, CDC27, CHMP1A, RPL23A, PARP8, HSPE1, GALNT10, RABGAP1L, ATG13, TOB2, ARL17B, ATP5MK, RFTN2, GIGYF2, SNU13, ELOVL1, EMC2, EIF3B, SGSM2, SART3, CLP1, ATF4, IFRD2, COA8, FAM53C, ESAM, C2orf69, MAN2A1, SREBF2, ZNF506, LARP4, PRKD3, MSI2, NUDT1, P2RX4, PLCL2, TWF2, CLK1, EIF2B1, PBRM1, SLC35A4, CYP19A1, SLC68A1, TMEM184A, RC3H1, GFUS, MC1R, TSR1, ACP2, STAG1, CIB2, CRTC2, BBX, MAIP1, NT5C2, GABBR2, SLC35E2B, ARHGAP27, PPME1, DGKZ, ACTR5, RALGAPB, S100A16, CENPL, CSDE1, MARS1, PIK3C2B, NRGN, ANAPC7, NAA80, NAGA, WBP2NL, GNB2, MGRN1, YPEL3, TYW5, PPP4C, VPS13C, ANKRD44, PPP2R5D, NMB, ANKRD11, MAN2A2, GOLGA4, TMCO6, TNRC6B, ENSA, PTPRF, PPP2R3A, PTP4A1, CCDC24, FBXO28, ZFYVE21, TMTC1, SEC11A, DPH1, CD47, HARS2, WBP1L, POLR3H, SEMA3B, PRPF8, RSRC2, CREB3L4, HINT2, PMM1, EIF4E2, SFXN2, CDC20, ARPC3, CTNND1, ATP13A1, ZDHHC12, PJA2, RFXANK, SRF, MRPS30, RNF111, HSPD1, FANCI, SMARCA5, SLTM, SLC16A4, DDX28, ATP2A2, FRMPD1, PHETA2, CISD2, ADAMTSL4, CCDC134, INO80E, C1orf216, SF3B1, GLYCTK, DPH2, ARMC6, MRM2, ZNF592, NDUFA13, LTAP1, UCP3, POLG, MED19, RPL13, SLC43A2, LUC7L2, SPIRE2, FES, PALS2, IQCE, HSPE1-MOB4, UQCC5, GLTP, SFMBT1, MOB4, CNOT1, RILP, DESI1, REV3L, SEMA3F, PSMA4, SMYD4, KANSL1, WDR82, MVP, MAD1L1, GRAMD1B, HEATR5B, PGAP1, PCCB, IK, GNL3, PRDM4, ARFGAP2, ACY1, H3C13, BZW1, SLC19A1, VPS9D1, CNNM2, OR8D2, SUGP2, INTS1, EPN2, MPHOSPH9, TEF, FANCA, CIAO2B, NISCH, PTK7, TRIM8, USP38, VPS45, NDUFS3, CUL3, MTRFR, CTNNA1, CUL7, LARP1, SNRNP35, CUEDC2, HYI, KCTD18, LY6D, SLC39A13, HARBI1, FURIN, MAPK3, ZMYM4, IRF3, MRPS18A, AGFG2, CKAP5, ALPK3, C2CD3, HIRIP3, DCTPP1, RAB6A, BICRAL, SLC25A3, PHF7, MARK3, TKT, CORO1C, SEL1L, ORC2, ATF5, ATP5MJ, GAB1, ASPG, ATP5F1B, NEK4, MSANTD2, TARS2, KCTD13, RAB13, RPEL1, CTDSPL, PGM3, PPIL2, EMB, GPR135, PIGM, CCDC62, RPS10, SPI1, SPG7, ARL6IP4, SH3RF1, TUBB3, BRD8, OR8D1, MAEL, TMEM219, KDM4A, XRCC6, WDR55, TCF25, OGFOD2, ZNF408, UBE2D3, WDR6, PPP1R13B, TMEM205, VPS29, RPS17, EPM2AIP1, APLNR, RCCD1, FICD, SPPL3, TBC1D5, SLC27A3, STAB1, KLC1, NT5DC2, RRP36, NOLC1, JRK, TRMT61A

Column: 41467_2023_38140_MOESM7_ESM.xlsx-S54_Plac_SczSpecificity-ID_-_gene_symbol
Caption: with each of these conditions, with the exception of insomnia (Table 1, Supplementary Data **44**)  Supplementary Dataset 44-55
Genes (383): MSI2, MED19, CENPM, RCCD1, SLC25A3, CLK1, MNT, HINT2, MGRN1, HARS2, HARBI1, FURIN, SPCS3, SNX8, OR8D1, CUEDC2, CHMP1A, CD47, FBXO28, ZFYVE21, GAB1, EIF2B1, DGKZ, SFXN2, INO80E, ALPK3, MVP, RILP, RALGAPB, SF3B1, POLG, YPEL3, SLC16A4, NAGA, CNNM2, NAPRT, C1orf216, MAN2A2, DIABLO, GID4, FANCA, BAZ2A, C2orf69, MARK3, TMCO6, HIRIP3, BOLA2-SMG1P6, DHRS7, EIF4E2, ATP13A1, NR1H3, IRF3, PLA2G15, PMM1, MAPK3, C2CD3, ACO2, TOB2, UBE2D3, LHFPL6, ACP2, APLNR, RCBTB1, NDUFS3, GNL3, NSF, PRDM4, GRAMD1B, SLTM, MAD1L1, REV3L, MARS1, CEBPZ, SEC11A, EMB, RAB6A, COQ10B, MAPKAPK3, JRK, KCTD18, FRMPD1, LIPT2, TNFAIP2, ARMC6, ANKHD1, GLYCTK, DCTPP1, IQGAP1, RPL29, NEK4, NDUFA6, MC1R, PPP4C, TFAP2E, ZNF664, MPHOSPH9, TSR1, UFM1, ELAC2, CRK, KCTD13, PRPF8, ETF1, PIGM, FXR1, WDR82, LARP4, EIF5, CTNND1, ACY1, LTAP1, EPM2AIP1, TMEM219, IK, TYW5, H3C14, EFL1, ELOVL1, ZNF592, GPR135, PRKD3, PALS2, CIAO2B, CTNNA1, EMC2, ECSIT, SLC43A2, TMEM205, KANSL1, MANBA, SLC35E2B, CORO1A, UCP3, VPS33B, ARL17B, VPS45, SLC19A1, RPL3, PGM3, CUL3, TMTC1, TARS2, CD14, CENPL, CCDC24, TCF25, CUL7, CCNYL1, ARHGAP1, KIAA0319L, SNRNP35, P2RX4, PSMG1, TEF, RPS10, CCDC134, PPIL2, MSANTD2, OR8D2, PTPRF, RFXANK, PCCB, NISCH, CKAP5, POLR3H, MOB4, SFMBT1, ORC2, INTS1, ATP5MK, SGSM2, EEF1D, LARGE2, RNF111, SMARCA4, SLC39A13, TRIM8, KDM4A, ADAMTSL4, UFSP1, REEP2, STAG1, BAP1, RAB13, SLC27A3, PIK3C2B, GATAD2A, VSIG2, IQCE, POLD3, NDUFA2, SPATS2L, NUDT1, BTG1, SUGP2, TMEM184A, CCDC159, ZNF506, RPEL1, TNNC1, IPO13, DPH1, SRPK2, TAOK1, PJA2, PPME1, CYP19A1, TPM3, PHF7, PSMA4, ANKRD11, EIF4EBP3, NMB, MRM2, CISD2, ATF5, H3C13, GNB2, TBL1XR1, HEATR5B, RSRC2, ACTR5, CYB561D2, C10orf95, ATP2A2, PTK7, SMYD4, TNRC6B, ARFGAP2, ATP5F1B, PIP4K2C, PTP4A1, RC3H1, SPIRE2, TUBB3, FICD, CDK10, OGFOD2, GABBR2, OSCP1, NAA80, MRPS30, ARPC3, SUGP1, SART3, CSDE1, ATP6V0B, POLR1C, UQCC5, MAEL, TMBIM6, WDR6, USP38, FANCI, ALAS1, RAD54L2, NCK1, ANKRD44, NIF3L1, SMARCA5, PRMT1, TAC3, BORCS8-MEF2B, RRP36, TKT, PPP2R3A, PGAP1, EIF3B, WBP1L, CLP1, LARP1, BAG5, AGFG2, ESAM, PPP1R13B, ATF4, MATR3, AKT1S1, SEL1L, S100A16, VPS29, CRTC2, ATP2B1, PHF5A, GPATCH11, PARP8, LRRC37A, CORO1C, MFAP3, RPS17, XRCC6, FAM53C, LUC7L2, TWF2, THAP3, L3MBTL2, CYP2D7, WBP2NL, XPNPEP3, RFTN2, CDC27, CCDC62, SLC68A1, RPL13, RFT1, LY6D, SPI1, ZNF408, COA8, ARL6IP4, NOLC1, BBX, RPL12, PHETA2, GFUS, CNOT1, MAN2A1, ZDHHC12, NT5DC2, SEMA3B, SRA1, SEMA3F, ZMYM4, HSPE1-MOB4, NT5C2, EPN2, FES, TRMT61A, STAB1, ASPG, DDX28, GOLGA4, DNAJA3, BZW1, PBRM1, ANAPC7, ENSA, HSPD1, ARHGAP27, GLTP, SPG7, CDC20, MSL2, PPP2R5D, MRPS18A, TBC1D5, SLC35A4, RABGAP1L, SPPL3, DESI1, SH3RF1, CIB2, MFAP4, DGCR8, SERPINF1, VPS13C, CREB3L4, JTB, SREBF2, UBE2D2, NRGN, GALNT10, PLCL2, RPL23A, BICRAL, ATG13, POLDIP3, WDR55, RNF38, DPH2, RILPL2, SNU13, HSPE1, KLC1, SRF, GIGYF2, IFRD2, HYI, MAU2, NDUFA13, CTDSPL, BRD8, VPS9D1

Column: 41467_2023_38140_MOESM7_ESM.xlsx-S55_MasterRegulators-A_CAUSAL_NETWORK_ANALYSIS
Caption: with each of these conditions, with the exception of insomnia (Table 1, Supplementary Data **44**)  Supplementary Dataset 44-55
Genes (413): TYK2, GRP, NFATC1, NEO1, RADIL, ADGRB1, AGTRAP, SPI1, SLA, DBI, PDK2, SETDB1, PITX1, RALA, MNAT1, USF1, RAD51, B3GNT2, PTPN14, MRC1, IL17F, IRF6, SGPP1, CD37, GSKIP, SNAPIN, CCR3, EBI3, ARHGAP32, LRAT, RPS29, CYP27B1, EMP3, HIC1, ARHGEF3, PRKRA, LDHA, IGF2R, TSLP, LRRK2, CDK5R1, ELOVL5, NPVF, IFNL3, PDE4A, CRHR1, CDC7, ORAI2, SLC8A1, FAP, ELANE, LATS2, CLC, CXCL11, LGALS3BP, DOK1, MICU1, PRLHR, AVL9, IFNA6, ZEB1, PTPRC, NMT1, PLCE1, CEBPB, BTG3, AMOTL2, TARBP2, ECSCR, TLR1, DGKA, MIEF2, FAAH, VDAC1, SLC12A3, SOD1, MC3R, TGFBR1, CIDEC, NGB, TRIM72, SEMA5A, P2RY12, UCHL3, APOE, IFNGR1, FGD5, CUZD1, SLC39A14, FNDC5, GGPS1, GRB10, IL1RAP, CD3D, STYK1, FPR2, NMT2, SV2C, SH2B2, DOCK5, ABCG1, FOLH1, BEST4, ICAM2, FAT1, SH3BP1, MYB, EID1, FGF4, CIP2A, ACP1, SKI, SLC6A3, CHST15, SRC, MMP11, SATB2, NCOA4, ENG, RASGRP3, AAMDC, GPX1, FGF8, GIT2, ALDH2, ELMO1, IL7R, THEMIS, PAWR, CISH, ICAM3, STX8, ABCA7, LILRB1, RRAS2, AJUBA, USP13, FARP1, LGALS1, CDC25C, LAMTOR1, HAX1, EP300, WNT7A, VPS13A, FGF6, PARP9, LY6E, GBP2, ARL11, DEF6, CSNK2A2, FRAT2, LBP, PAFAH1B1, IFNL2, NCK1, RASGRF2, SERPINB2, GATA5, ITGA7, CRLF1, TCF7L1, NFATC3, TCL1A, MAPT, ARHGDIB, NME7, LRP1, ID3, CYP2E1, ITGAV, CD4, RACGAP1, HOXA9, RARA, MDM2, RGCC, BTG1, BTNL2, POLG, PTPN5, CEBPE, BEX2, WAS, IL4R, MYO1F, PLA2G5, GSDMB, RPS6KA2, PPIB, IL23A, IL20RA, SPDEF, IL13RA2, ZNF367, HSP90B1, IRF2BP2, TRIM21, COMMD8, FBXL7, ADRA2A, SLC7A11, TLN1, UNC5A, FZD5, SEMA3F, RIT2, P2RY14, CREB3L3, SCIMP, HSP90AA1, HDAC2, IL21R, SDHB, PTPRE, BAIAP2, LATS1, PRR5, RPE65, AIF1, KLHL20, ABI2, ITK, CPNE3, CASP4, MME, PTP4A2, IFNA4, HABP2, DLL4, BAG1, GPRIN2, RAD9A, IL12RB1, CCKAR, MAPKAPK3, CYP19A1, KDM2B, CADM1, BTN2A2, TPD52, LPAR4, ADH1C, MARK2, CRBN, U2AF2, SHCBP1, BFAR, KHDRBS1, DOCK2, WTAP, CDH16, JDP2, JAG1, IL10RB, KIR3DL1, NECTIN1, CREBBP, ATMIN, PSMD4, NBEAL2, FOS, FERMT3, TRERF1, SGPL1, PRKACB, TDG, CX3CR1, NDFIP2, WNT16, TNK1, ADAM12, JMJD8, SEMA7A, LAMC1, ENTPD1, ANTXR2, IL9R, MOS, IL19, CDKN3, IFNL1, PIEZO1, CFHR3, CCL7, HSPG2, TXK, FOXP4, TEAD4, GRN, SPINK7, CD55, RASGRP4, CA3, USP1, TNFRSF10A, ELP3, SFTPD, NECTIN3, NEUROG3, ILF3, DCD, IL9, DOCK10, CHKA, ANG, CDH17, LCAT, SLC6A8, MAP4, CDK5, C1QTNF2, LETM1, HNRNPK, HPX, CXCR5, DEPTOR, LAPTM4B, NCOR2, IL17RB, EDIL3, CIRBP, FYB2, PCGF2, BID, HTR1B, THEMIS2, PTPN1, MTA1, YWHAE, MLIP, WDR48, ARHGAP31, IFNA5, PAF1, MCM2, RDX, STK17A, CD209, NPS, NR0B2, SERPINH1, SDC3, ATP5F1E, DIO2, GRM1, EED, TNFSF9, STMN1, DESI2, B4GALNT1, TRAF3IP3, ING1, CDK3, INSR, DYRK2, SRGAP3, PHLDB1, NEU4, ZXDC, NF1, FRK, AGK, DOCK3, CNTN1, TREM1, SIPA1, NOS3, LMO4, ATP2A3, MAD2L1, TFAP2B, CAMK1, CIAO1, IRF3, SP1, IRF5, GNRH2, AMOT, PRKCA, LGR4, GPX4, CACNA1C, NCSTN, DOCK6, FKBP4, CEACAM6, CD247, MYBL2, SGSM2, SIGMAR1, GATA3, KALRN, CNBP, WWC1, ANXA5, GOT2, CALCB, DHX15, IL11, CLK2, CCR1, PROS1, CCM2, RPTOR, ARL2, AKT3, CLK1, MMS19, CDH2, ACSL4, MFAP5
